Paper: PMC9795069
Gene lists read by software from the paper's tables and supplementary files (Rummagene). Names were converted to human gene symbols, whatever the organism studied; row order is not kept.

Column: Table_1.docx-0-Plus_genes
Caption: after specific stimulation (TB Ag; 71, BCG; 28, IL-1β; 15) ( Figure 1B and **Supplementary Table S2**)  Click here for additional data file
Genes (29): ACTA2, ALDH1A1, ANKRD22, APOL1, APOL6, BATF2, CALML4, CASP4, CREB5, CYB561, DEFA1, DUSP3, ETV7, GAS6, GBP2, GBP4, GBP6, HPSE, KCNJ15, KLF2, KREMEN1, LACTB, LHFPL2, MYOF, SCARF1, SEPTIN4, SMARCD3, TRAFD1, VAMP5

Column: Table_1.docx-1-Null_20
Caption: after specific stimulation (TB Ag; 71, BCG; 28, IL-1β; 15) ( Figure 1B and **Supplementary Table S2**)  Click here for additional data file
Genes (20): BAX, CD46, CD86, CLEC7A, CMKLR1, CXCL1, HAVCR2, IFNAR2, IL10RA, IL12RB1, IL36R, KIT, LILRA2, MME, PTGS2, RPL19, S100A8, STAT4, STAT6, TYK2

Column: Table_1.docx-1-BCG_28
Caption: after specific stimulation (TB Ag; 71, BCG; 28, IL-1β; 15) ( Figure 1B and **Supplementary Table S2**)  Click here for additional data file
Genes (27): ADA, ALDH1A1, BATF, C7, C8A, CCL22, CD22, CD36, CD99, CLU, CSF2, CTNNB1, CTSG, IL10, IL22, IL22RA2, IL6, IRF4, JAK1, LAIR1, NCF4, PRF1, PSMB5, PSMB7, PSMC2, PSMD7, TRAF2

Column: Table_1.docx-1-IL1b_15
Caption: after specific stimulation (TB Ag; 71, BCG; 28, IL-1β; 15) ( Figure 1B and **Supplementary Table S2**)  Click here for additional data file
Genes (14): C1S, CR1, CYB561, DEFB103B, DEFB4A, GZMA, ICAM2, KLRK1, NCR1, NFKB1, NOD1, NT5E, TNFRSF10C, TNFSF12

Column: Table_1.docx-1-TB_Ag_71
Caption: after specific stimulation (TB Ag; 71, BCG; 28, IL-1β; 15) ( Figure 1B and **Supplementary Table S2**)  Click here for additional data file
Genes (30): ACTA2, ALAS1, ANKRD22, APOL1, APOL6, BATF2, CALML4, CCL24, CD274, CD276, CD44, CD74, CD83, CISH, CLEC4A, CSF2RB, CXCL2, ETV7, FAS, FN1, FYN, GBP1, GBP4, GFI1, GPR183, IFI16, IFITM1, IFNB1, IL21, MYOF

Column: Table_1.docx-1-TB_Ag_71_1
Caption: after specific stimulation (TB Ag; 71, BCG; 28, IL-1β; 15) ( Figure 1B and **Supplementary Table S2**)  Click here for additional data file
Genes (34): IL27, IL7, IRF1, IRF8, JAK2, KCNJ2, KLRG1, LHFPL2, LILRB4, LTB4R2, MUC1, PDCD1LG2, PECAM1, PML, PRDM1, PSMB10, PTAFR, PTPN22, PTPRC, SMAD3, SOCS1, SOCS3, STAT1, STAT2, STAT5A, TAP2, TGFBI, TGFBR2, TLR8, TNFAIP6, TNFSF10, TNFSF13B, TRAFD1, VAMP5

Column: Table_1.docx-7-TNFa_signature
Caption: after specific stimulation (TB Ag; 71, BCG; 28, IL-1β; 15) ( Figure 1B and **Supplementary Table S2**)  Click here for additional data file
Genes (14): C3, CCL4, CD44, CD83, IRAK2, NFKB1, NFKB2, NFKBIA, NFKBIZ, POU2F2, RELB, SOCS3, SRC, TNFAIP3
